Gene lists read by software from the paper's tables and supplementary files (Rummagene). Names were converted to human gene symbols, whatever the organism studied; row order is not kept.

Genes (28): CCL11 CCL13 CCL23 CCL8 CD244 CD274 CD5 CDCP1 CX3CL1 CXCL1 CXCL10 CXCL5 CXCL6 CXCL9 DNER HGF IL10 IL18 IL7 LIFR MMP10 NTF3 S100A12 TGFA TNFRSF11B TNFRSF9 TNFSF10 TNFSF12
Column: 13195_2022_Article_1063.nxml--Olink_Biomarker
Caption: Tables 2, 3, and **4**  Associations of significantly associated Olink Biomarker levels with vascular dementia incidence. For associations of not significantly associated biomarkers, see Supplemental Table 8OR (95% CI) per 1 SD*CCL11CCL23CD5CD244CDCP1CX3CL1CXCL1CXCL5CXCL6CXCL9CXCL10DNEREN-RAGEFlt3LHGFIL-7IL-10IL-18IL-18R1LAP TGF-beta-1LIF-RMCP-2MCP-4MMP-10NT-3OPGPD-L1TGF-alphaTNFRSF9TRAILTWEAKVEGF-AuPA

Genes (75): ADA AXIN1 CCL11 CCL13 CCL19 CCL2 CCL20 CCL23 CCL25 CCL28 CCL3 CCL4 CCL7 CCL8 CD244 CD274 CD40 CD5 CD6 CD8A CDCP1 CSF1 CST5 CX3CL1 CXCL1 CXCL10 CXCL11 CXCL5 CXCL6 CXCL9 DNER FGF19 GDNF HGF IL10 IL10RA IL10RB IL12B IL13 IL17A IL17C IL18 IL2 IL20 IL20RA IL24 IL2RB IL33 IL4 IL5 IL6 IL7 KITLG LIF LIFR LTA MMP10 NGF NRTN NTF3 OSM S100A12 SIRT2 SLAMF1 STAMBP SULT1A1 TGFA TNF TNFRSF11B TNFRSF9 TNFSF10 TNFSF11 TNFSF12 TNFSF14 TSLP
Column: 13195_2022_1063_MOESM1_ESM.docx-0-Abbreviation
Caption: The Olink panels are based on a proximity extension assay technology (PEA) [**1**]  Additional file 1: Supplemental Table 1. List of biomarkers measured with Olink Proseek® Multiplex Inflammation I96x96 kits. Supplemental Table 2. Baseline characteristics of participants with (n=6284) and without (n=3656) available dementia information and blood samples. Supplemental Table 3. Baseline characteristics of selected (n=1278) and non-selected (n=4456) controls. Supplemental Table 4. Comparison of median Olink Inflammation panel biomarker levels between all-cause dementia cases (n=504) and controls (n=1278). Supplemental Table 5. Comparison of median Olink Inflammation panel biomarker levels between Alzheimer’s disease cases (n=163) and controls (n=1278). Supplemental Table 6. Comparison of median Olink Inflammation panel biomarker levels between vascular dementia cases (n=195) and controls (n=1278). Supplemental Table 7. Non-significant associations of Olink Inflammation panel biomarker levels with all-cause dementia incidence (FDR ≥ 0.05). Supplemental Table 8. Non-significant associations of Olink Inflammation panel biomarker levels with Alzheimer’s disease incidence (FDR ≥ 0.05). Supplemental Table 9. Non-significant associations of Olink Inflammation panel biomarker levels with vascular dementia incidence (FDR ≥ 0.05). Supplemental Table 10. Replication of strong associations of Olink Inflammation panel biomarker levels with all-cause dementia incidence with multivariate, weighted Cox proportional hazards regression. Supplemental Table 11. Replication of strong associations of Olink Inflammation panel biomarker levels with Alzheimer’s disease incidence with multivariate, weighted Cox proportional hazards regression. Supplemental Table 12. Replication of strong associations of Olink Inflammation panel biomarker levels with vascular dementia incidence with multivariate, weighted Cox proportional hazards regression. Supplemental Table 13. Olink Inflammation panel biomarkers in the CX3CL1 cluster. Supplemental Table 14. Olink Inflammation panel biomarkers in the EN-RAGE cluster. Supplemental Table 15. Olink Inflammation panel biomarkers in the LAP TGF-beta-1 cluster. Supplemental Table 16. Olink Inflammation panel biomarkers in the VEGF-A cluster. Supplemental Table 17. Exploratory subgroup and sensitivity analyses for the association of CX3CL1 and all-cause dementia. Supplemental Table 18. Exploratory subgroup and sensitivity analyses for the association of EN-RAGE and all-cause dementia. Supplemental Table 19. Exploratory subgroup and sensitivity analyses for the association of EN-RAGE and Alzheimer’s disease. Supplemental Table 20. Exploratory subgroup and sensitivity analyses for the association of LAP TGF-beta-1 and Alzheimer’s disease. Supplemental Table 21. Exploratory subgroup and sensitivity analyses for the association of VEGF-A and vascular dementia. Supplemental Table 22. Associations of five Olink inflammation panel biomarker levels with  [...]

Genes (59): ADA AXIN1 CCL11 CCL13 CCL19 CCL2 CCL20 CCL23 CCL25 CCL28 CCL3 CCL4 CCL7 CCL8 CD244 CD274 CD40 CD5 CD6 CD8A CDCP1 CSF1 CST5 CX3CL1 CXCL1 CXCL10 CXCL11 CXCL5 CXCL6 CXCL9 DNER FGF19 GDNF HGF IL10 IL10RA IL10RB IL18 IL6 IL7 KITLG LIFR LTA MMP10 NGF NTF3 OSM S100A12 SIRT2 SLAMF1 STAMBP SULT1A1 TGFA TNFRSF11B TNFRSF9 TNFSF10 TNFSF11 TNFSF12 TNFSF14
Column: 13195_2022_1063_MOESM1_ESM.docx-3-Olink_Biomarker; 13195_2022_1063_MOESM1_ESM.docx-4-Olink_Biomarker; 13195_2022_1063_MOESM1_ESM.docx-5-Olink_Biomarker

Genes (9): CCL2 CCL7 CD8A IL12B IL6 LTA NGF OSM SLAMF1
Column: 13195_2022_1063_MOESM1_ESM.docx-6-Olink_Biomarker

Paper: PMC9461133
